Gene lists read by software from the paper's tables and supplementary files (Rummagene). Names were converted to human gene symbols, whatever the organism studied; row order is not kept.

Genes (541): GNS, HOXA10, ATP1A2, CENPK, CTNNA1, SS18, AHCY, DAAM2, STK32B, DSEL, CAVIN2, MCM7, CTPS1, P4HB, GNAI3, GGH, RYR1, GALNT2, CDH6, DPH3, RDH10, PCLAF, YTHDF3, ADAMTS3, SLC15A2, HSPB8, RAB5A, EPS8, GLUD1, MCM6, OSTM1, CENPM, MTCL2, EN1, PFN1, YEATS4, NUP37, NCAPH, FEN1, SPC25, TPST1, ZMAT3, TTYH3, BRCA1, MXI1, FANCI, TRIB2, NEK2, TRIP13, OTP, IGSF1, SAP18, GAS2L3, TPX2, IER5L, ABHD6, STIM2, PGK1, AKIRIN2, NRAS, ITGB1, HJURP, CENPE, HOGA1, DNAAF5, KIF4A, MRPL50, ARRDC3, KPNA2, GPRC5B, PHYHIPL, IRAG1, PLOD3, MOB1A, PPM1K, HOXA5, NDC1, CPE, CDC20, ARLN, CSPG4, KIF6, CKAP2L, PRC1, CTDSPL2, CALR, BLM, CD276, SMYD2, MEIS1, IGFBP7, BZW1, TRAM1L1, H2AX, PRPF31, CCNE2, NEURL1B, TMEM248, CKS2, ZNF43, LPCAT1, GINS1, CRYL1, RGCC, SNRPB, TMPO, NFIL3, SORL1, ATF1, PTP4A3, TYMS, GON7, ERI1, XRN2, PTP4A1, WDR54, DUSP4, TIGAR, MCM3, MCL1, ZBTB16, GRB14, RPN2, SESN1, PPM1D, NCAPG2, DBF4, RHOJ, ARHGDIA, RRM2, MGAT4C, ALDH2, ARC, ETNK1, LYPLA1, TRAF4, PCDHB14, TRIO, SFRP2, ADCY2, GPX7, TMT1A, FBXW4, CASP3, DLGAP5, RAD54B, NUCB2, LIN7C, MYBL1, ASPM, ZNF432, DAPK1, ZBED4, CDK2, INSM1, ILF2, PROM1, SPRY1, SPRED2, ITGB3BP, MKI67, RPS27L, OTUD1, KLHL7, INPP1, DHRS13, BORCS5, CKS1B, RALA, KLHDC8A, AURKB, TUBG1, ZNF227, EPHX1, SAE1, TMEM97, CNIH4, HAT1, UBE2C, COQ2, GMFB, SPCS3, CNTN1, SACK1D, RFC2, CDCA7L, FAM171A1, PTPN12, SEC61A1, MAP3K1, GPC1, ZBTB8A, CLIC4, SGO2, CHD1, RHNO1, CNR1, PDZD8, FGD4, CEP135, EIF1AX, ZNF551, MRPL13, SNN, APOL4, MDK, SSR1, SLC16A1, CD47, MAD2L2, PHYHD1, ILDR2, RIOK3, CDC25A, NT5DC3, KIF2C, BCKDHB, RBM3, KIF23, CDC6, BMAL2, CEP55, LAMP1, DOK5, PCNA, SHC1, LIX1, DAP, HAUS1, IGF2BP2, JAK1, TMEM47, S1PR1, NEDD1, FAM13C, PRMT6, ATAD2, RNASEH2A, EXOC5, B4GALT5, RAD51AP1, HMGA1, DRAXIN, SLC1A4, NIPSNAP2, PDIA4, PCGF5, TMOD3, HMGB2, POGLUT2, ZNF468, ENHO, SCD, ALG2, C14orf132, KNTC1, ADAM19, TARS3, E2F8, TMBIM6, BCAP29, ZKSCAN7, STK17A, TACC3, CDC7, IL10RB, KIF11, KIF18A, CENPU, ADAM9, DEPDC1B, KIAA1755, PLEKHA5, HELLS, CHST15, RECQL, FBXO5, PGAP1, TGFBR3, TMEM158, SMC4, ETV5, DNMT1, ZNF45, AURKA, C1orf198, ELMOD2, ZNF655, CDCA5, TJP2, PEA15, HNRNPAB, SCARA3, SDC3, LMNB2, DPY19L3, TRIM24, ELOVL6, TMX1, JPT1, TP53RK, SMAD7, MRPL42, FAM107A, FREM2, NETO2, DNAJC10, TMEM230, CRTAP, VPS37B, MAP3K5, SLC39A6, ZNF300, ARF4, SLC39A7, RND3, BZW2, WASF3, CENPW, STIL, IDH2, CDC25B, BUD31, SLC25A18, PAFAH1B3, KCNJ10, KIF20A, LRR1, SHCBP1, SGCB, MSRB2, NUF2, UBE2T, RFC3, MCM8, KCNB1, ZNF112, TOP2A, USH1C, TWSG1, CKLF, SAMD8, HSPA5, ABLIM3, TNFRSF19, ARL4A, CCNL1, TFE3, BUB1, H2AZ1, CIPC, ZNF850, FAM3C, CHIC2, AHCYL1, CCT6A, RIT1, DYNC2I2, PUS7, CDC45, ZNF567, ZNF776, DTL, RHOC, SPRED1, HDIP1, FSCN1, SRSF10, RPA3, SELL, RASL10A, MASTL, SCAPER, NUDT21, IGFBP3, AKR1C3, PDIA6, IL17D, KIF18B, CDKN3, CDKN2C, IGIP, BUB1B, POLE2, ADD3, ZWILCH, CDH11, HMMR, SGMS1, PROS1, NEMP1, APOBEC3B, TTK, CHST11, PABPC1L, CAPN5, SPAG5, CEBPG, ETNPPL, ALDOC, SPIN4, SALL3, EIF5, UBE2S, BORCS7, PAXIP1, ECT2, ARPC5, GTF2I, ZNF302, SPRY4, PPP1R3C, SSR3, BRI3, CALU, CDK1, ZNF649, NRG3, ALG6, OST4, NAB1, GNA13, CDCA7, NR3C2, CPXM1, CCNB1, E2F7, GAS1, H2AZ2, LAMA4, ALYREF, RMDN1, PSD2, NDC80, BSG, NCAPG, MEST, EME1, CTNNAL1, STAT3, CBX3, NDRG2, NUSAP1, RBBP8, DHFR, F5, DUSP6, FAXDC2, RRM1, TGFB1I1, ZNF260, MND1, SLC14A1, KCNN2, WEE1, NUDT1, IER5, CCNA2, TDG, PTGFRN, ZNF367, KLHDC1, GGTA1, CCNB2, SYNCRIP, BICD1, EZH2, FOXM1, DONSON, MCM10, LACTB, SLC24A4, CENPH, TM9SF4, RAI2, PTTG1, ZNF320, PPIB, SYPL1, MELK, TXNDC17, FABP7, ZNF566, PRDX4, LMNB1, CCT2, PIMREG, CHEK1, ANP32E, HSP90B1, MALT1, LAPTM4B, PANX1, TLCD3A, NEBL, ZYX, RACGAP1, CCDC50, ZWINT, TM9SF1, RFC4, CENPN, ODC1, ABLIM1, TIMELESS, OSTC, EIF2S3, KDELR2, MCM2, PKIB, PPP1R18, MRPS17, CITED1, FERMT2, GOLT1B, TMED9, IFI16, PBK, FEM1C, GRAMD2B, SMC2, RBBP4, CHSY1, GALR1, SKP2, FAR1, ENTREP1, NTSR2, MAD2L1, C12orf75, INSIG2, GNG4, KIF14, IL1RAP, NSD2, KIF15, GDF10, CDCA2, PPM1L, CRLF1, ABCD3
Column: 41598_2025_92867_MOESM2_ESM.xlsx-black_module_gene_info-Supplementary_File1_Module_genes_from_WGCNA

Genes (290): CTSD, LHFPL2, GPR65, PLXDC2, VAMP8, HMGCS1, IGSF6, IL1RN, ALOX5AP, THEMIS2, SLC2A5, S100A8, EVI2B, FCGR2B, CEBPB, CPVL, CXCL16, ICAM1, NUPR1, SLC44A3, SYNGR2, CCL8, CEBPD, PRKCD, SOCS6, LY96, CD300A, NLGN3, CASP1, TPP1, GCH1, HMOX1, CD2AP, ARHGAP30, OLFML3, CYBA, CSPG5, FXYD5, MERTK, MAP2, MYO1F, RNF149, DHRS3, IL18, SQOR, MICB, NAT1, CYFIP1, TNFSF13B, TFEC, DENND2D, S100A9, BCL2A1, IL1R1, ITGAL, GRN, CCL18, ARHGAP18, CLEC4A, TMEM140, IFITM1, IL1R2, PYCARD, FBXO32, CTSS, FBP1, SKAP2, PLAAT4, ADORA3, GPX1, SIGLEC8, SMCO4, GPNMB, SRGN, FLI1, BLVRB, RNASE2, CSF2RA, NINJ1, TREM2, F13A1, RGS18, LYN, HAVCR2, RAMP3, RGS2, RASSF3, CSF1R, MARCO, MPEG1, C1orf162, FCER1G, CD37, BHLHE41, MNDA, MS4A7, C2CD2, SELPLG, CTBS, SFMBT2, C1QB, ASAH1, DOCK8, HPS3, CYTIP, SERPINF1, PLAC8, LTF, SIGLEC1, PALMD, CCL5, TLR3, RNASE6, ITGAM, ANXA4, CTSH, IL6R, MAN2B1, CCR1, HAMP, BLNK, GNLY, IL10RA, GIMAP6, TIMP2, CD59, THBD, LYZ, S100A11, CD69, IL32, NPL, MS4A6A, LILRA2, LPAR5, GPR34, OGFRL1, CSF2RB, GLRX, SCIN, MAP3K8, SLC40A1, SULF1, ADRB2, CD14, NCF2, CYBB, TLR7, TNFAIP8, ADA2, DOCK11, CD53, NPC2, CD163, SPP1, CXCR4, MGST1, PHF11, ARPC1B, RHBDF2, HCK, PLAUR, S100A4, CEBPA, SYNM, TYMP, C3AR1, TLR2, FAM20A, SLCO2B1, CSTA, HCLS1, C3, GZMA, TSPO, OLFML2B, HPGDS, IMPA2, ADAMDEC1, TBXAS1, CARD16, MAFB, SNAP23, FCGRT, SLC15A3, CTSC, GSTO1, CFD, SYK, CCL2, PLAGL1, TRIM38, C1QA, ANKRD22, GPR160, FOLR2, CTSZ, HLX, COLEC12, LTBP2, SLA, CPM, ADAP2, CFH, CTSB, IRF8, LGALS9, TMEM132B, GIMAP4, EMB, H2AC6, TMEM176A, SH3TC1, LGMN, FCGR2C, HPSE, TCIRG1, P2RY13, GIMAP8, LY75, LCP2, AQP9, STOM, CREG1, FUCA1, TIFA, MFSD1, IER3, TNFSF13, COL14A1, GRIA3, FAH, PLBD1, ACSL1, TLR1, C1QC, FERMT3, GIMAP2, HEBP1, LY86, TYROBP, RBM47, LIMK2, GPR183, ITGB2, ALG14, SOAT1, CORO1A, DRAM2, AGA, CFB, LAPTM5, RCSD1, VSIG4, TLR5, COL8A2, KCTD12, TMEM176B, CD84, SERPINA1, FGL2, RAB20, ST6GAL1, IL13RA1, C5AR1, MS4A4A, ADAM28, UCP2, SAMSN1, MRC1, ACP5, FCGR3B, OLR1, RNF144B, GIMAP7, APOC1, TNFSF10, TNFRSF1B, TM6SF1, MYO1E, CP, PLPP1, SLC7A7, GMFG, RGS1, SERPINB1, HGF, TMEM119, PFKFB3, WIPF1
Column: 41598_2025_92867_MOESM2_ESM.xlsx-green_module_gene_info-Supplementary_File1_Module_genes_from_WGCNA

Genes (1034): CEP15, FBXO2, ARRDC4, UGDH, ZNF431, STX1A, ICAM5, CRHBP, FKBP14, PRRT2, CRY1, GPR83, PDE4DIP, RASSF4, ZBTB10, RNF138, RNF175, TBC1D30, ZNF493, VEZF1, NPTX1, FNDC9, TMEM59L, ADCY5, ANGPTL2, TXNIP, CHN1, PHLDA1, MZT1, SULT4A1, WIPF3, GABRA2, SLC39A12, NUP107, KCNK12, LRATD1, FAM149A, SERTM1, NEFL, LPL, ABHD3, PIP5K1B, SV2A, STMN2, ATL1, CDH12, PNOC, SH3GLB2, ELN, SLC39A10, LRRC3B, RB1, MAP7D2, SNCA, DOC2A, TSPAN13, YJEFN3, SIPA1L1, ASPHD2, RNF19A, EIF4EBP1, YES1, KBTBD11, CHRM3, HAUS6, CABP1, MITD1, CLHC1, CLCN4, TMEM200A, GPD1L, GPRASP3, ADRA2A, ZDBF2, STOX2, GLT1D1, SRPK2, GABRG2, CCNA1, MICU3, C11orf96, EFHD2, EID2B, PPFIA4, NR4A2, NCDN, TLN2, KCTD16, MIGA1, FXYD7, KCNJ6, CXCL14, PAN2, SNRPE, EPDR1, POPDC3, PEG3, ANK3, GALNT17, B4GALNT1, ITPR1, EHD3, MAP2K4, PEX5L, ATP5MJ, NAP1L5, CHD7, SV2B, WFDC1, VANGL2, TMEM132D, SSX2IP, FABP3, IL17RD, DLG5, OGDHL, NPTN, PTPRZ1, PRKACB, KLHL13, HYCC2, RGS4, CHST1, SEC61A2, OPTN, CEP126, SPTSSA, SAXO6, DDX39A, TTC39B, BEX5, CTNNA2, CRLS1, EPS15, RNF208, CCK, PLEKHA1, FGF13, LRP11, LRATD2, GATAD1, GPBP1L1, RTN4RL1, KRT222, SIMC1, HEATR5A, STARD4, NAV3, RDX, CBLN4, CMTR2, CCDC92, TSPYL4, TAFA2, ARL6IP6, RAB3A, PGAP4, UNC5A, RASD2, CELF4, SRD5A1, UHRF1, MVB12A, HAS2, SNX10, HLF, UGP2, LRRC73, MYT1L, ID4, VSTM2A, EDNRA, KLC1, PRXL2B, ADGRB2, FBXL2, RUNDC3A, FOSB, NEGR1, STS, PTPRN, SOWAHC, SELENOM, TAF1D, HECW2, CNTNAP1, KNDC1, ESRRG, FGFR3, CCDC80, PDLIM5, ANKFN1, CYP26B1, TMEM150C, EMX2, NES, RRAS2, NPTX2, RAPGEF4, CDH9, RMI1, WNT5A, CREB3L2, LIPG, PTK2B, CRISPLD1, STAG1, C11orf87, THY1, SYT3, FAXC, BDNF, TCEAL7, PRKCZ, DIRAS2, ARHGEF26, CAMK1, WDR7, GPR26, STXBP5, CYS1, NNAT, MAP1LC3A, RIOX1, FAIM2, TIMP3, VAMP1, ATP8A2, VAMP2, KIF5A, TTC9, L3HYPDH, IKBKB, PGM3, USP3, RND2, PXDN, SIDT1, FAM241B, OXCT1, SAMD4A, INPP5A, TRNP1, ABHD5, SNCB, KCNH3, XPR1, SUCLA2, PRKCB, TBR1, C3orf80, NRIP3, SNAPC1, CPNE2, HOXD8, GNAO1, PLCXD3, LTBP3, YPEL3, CEP170B, LDLRAD3, STMP1, FOXD1, CHCHD10, SYT5, RFC5, KCNIP4, UBE2QL1, LSM5, ASPHD1, RBBP6, CRYM, MICAL2, JCAD, SRPX, DLGAP2, RTN2, IDH3A, ZCCHC12, CMAS, POLI, CA11, CHL1, SLIT2, CELF6, JAM2, RBFOX2, MRAP2, VCAN, BMPR1A, TEK, CLSTN3, PCMTD2, ITPKA, MT1X, SGIP1, HENMT1, GABRD, MLIP, SYT4, CDK4, ETV1, IFT81, SH3BP5, TUSC3, SOWAHA, SPARC, AP1G2, ATP1B1, CPLX1, GJB6, PENK, FOXQ1, SFXN3, ZBED8, TBC1D9, MAPK10, OXR1, LZTS3, TP53, TTC9B, SPINT2, B4GALT6, VIP, NCEH1, ENTREP2, AGTPBP1, PRRX1, CTXN1, S100A1, RAPGEF2, RNF6, CCDC3, AACS, MAP1A, CDH13, REV3L, FSTL5, EDNRB, PPP3CB, TCF7L1, CPNE3, CHGA, CELSR2, PNMA2, TMEM255A, SLC1A2, GMNN, NOTCH1, NUP160, TAGLN3, C6orf136, RTN4R, CYLD, HPCAL1, JPH3, NUP205, PCSK2, BBS7, PSD, MORC4, DOK6, TUBA4A, RFXANK, RAP1GAP, CLIP3, NEFH, DMTN, YBX1, ATP6V1B2, NAP1L2, CBX7, OS9, CPEB3, ADGRG1, CACNA2D3, ENKD1, ENSA, MOAP1, HOMER1, ARHGEF3, SLC4A4, GPR22, PI4KA, PALM, CNTNAP2, HPCAL4, CD200, CTSO, INAVA, PGF, NGEF, RCAN2, RASGEF1A, RIMBP2, NDFIP2, PPP3R1, DNAJC6, DLGAP1, GABRB2, IDH1, MAPRE1, PLEKHF2, ID3, INHBB, SMAD1, GSTM5, GRM1, DLG4, STPG1, ARHGEF6, CSNK1A1, BAIAP2, SPMIP6, MFSD6, NBEA, ZNF738, SNRPG, ZC3HAV1, FAT1, BCL11A, PTPN4, PTPRR, ZIC1, GPRASP1, RELN, PDE2A, FAM131B, EEIG2, RNF128, PHACTR1, IQSEC1, CBLN2, PCTP, ZMAT4, TSPAN6, HSPA4L, MBD6, TMEM38B, ZNF677, HMGN1, CHST9, SH3BGRL2, STXBP6, ANKDD1A, GPC5, WSB1, NPTXR, AK5, PCLO, SCN3B, NAP1L1, OAT, ACTN2, LRFN5, R3HDM1, PLD3, NRXN3, AP1S1, UNC13C, OBSL1, CORO1C, NXT2, PTBP1, ELOVL4, INPP5F, FAM50B, DIRAS1, TP53INP1, GABRA5, SLC60A1, LDOC1, MAST3, TUFT1, SULF2, ADCY1, LYPD1, LGI1, KIFC2, RNF213, GLIS2, CAMTA1, PNMA6A, CAMK2N1, PCDH8, KALRN, LUC7L, PNMA8B, ARMCX5, PPP1R14B, LONRF2, RAP1GAP2, MIDN, SLC17A7, QPCT, EEF1D, PRMT3, CAP2, BOC, ARPP21, RTN4RL2, CAMK2G, RPH3A, RBFOX3, GDE1, SLC6A15, TMEM130, KCNAB2, NPAS4, RXFP1, ELF1, SELENBP1, GLCE, OMD, MACIR, SH2D5, ZNF385B, PGBD5, NBPF20, RASL11B, SLITRK4, PRMT8, C1orf115, SLCO1C1, ATP6V1A, CDC14B, ZNF621, DNM1, TPD52L1, PRKX, SCAI, MAP3K9, RAP1GDS1, GNB4, AMIGO1, BSN, PRRT3, KLHL26, NAPEPLD, APPL2, SRRM4, SLC6A17, UNC5D, RPL22L1, KIRREL3, ANKRD34A, PRICKLE1, MTHFD2, SMAP2, HERC1, PM20D2, PREPL, EPB41L3, NMB, TMEM267, CREG2, ZNF521, RBM28, C1orf216, LGI4, MEX3A, ASS1, PXYLP1, C16orf89, HTR2A, ACTL6A, SH3BP4, BEGAIN, DKK3, LINGO2, SSBP3, PAK6, DDIT4, CPNE6, PHYHIP, ADARB1, CHD5, SERPINI1, SHANK3, LIMA1, FAM174A, PDP1, CEP57, SLC4A3, CAMK1G, TSPYL5, HYLS1, ZNF121, BTBD3, LDB2, GGA1, NLK, CARD8, GALNT18, FBXW7, RIMS3, PFKP, CDS1, HCN1, HS3ST4, CCND1, CYP4X1, DOCK3, MAL2, F8, FIBIN, ARHGDIG, GABARAPL1, NAIP, ZBED3, DNAJC27, ERC2, RBM24, PLK2, HSD11B1, RBP4, NFKBIA, ANK2, AMN1, FJX1, DYNLT3, HPCA, KLHL2, MYRIP, GAS7, YWHAH, TESPA1, FKBP1B, LMTK3, ZNF415, PLCH1, ARPP19, H4C11, PAIP1, IDS, C1QTNF4, RBM12, SLC9A6, NUAK1, MYO5A, CDK5R2, ZBED1, NRN1, OPN3, SLC7A14, SCUBE2, NRGN, GRIN1, STYK1, SMIM17, SCN2B, ZNF540, MGME1, RASGRP1, PPP2R2C, LMO3, OLFM3, CORO6, GSDME, ROMO1, PHF19, CEP83, CAMK1D, PPM1H, ARL13B, DERA, TSPYL2, PDE1A, PPP1R1B, MEF2C, SCN4B, STAT4, RBFOX1, AKAP11, ZNF3, NKIRAS1, DPYSL3, TRIM47, SYN1, POU3F2, RAB26, DLG2, TSPAN12, TPD52, EPB41L1, SOSTDC1, PYGM, P3H4, DCLK2, SLC8A2, SEMA5A, ATP11C, ASCC3, ART3, PCSK1, CASK, GRIN2A, PNMA8A, NPY1R, RAB15, RALYL, WDR90, RUNDC3B, PDZD2, RAB31, MYC, TLCD4, HIVEP2, LRRC2, SNPH, CAMK2B, BRI3BP, VAX2, WIF1, WDR47, PRSS3, STAMBPL1, SLC8A1, HSPA12A, CNNM1, STXBP1, SLC26A4, ZBTB20, RAB13, NEFM, ATP2B1, SANBR, RPAIN, CCKBR, FDXR, CPNE4, NECAB1, TUNAR, LY6E, ME1, TPRG1L, RYR2, MAML2, PWWP3B, LNX1, DISP1, ATP2B2, CNTN4, ENO2, PCDHB16, CYP20A1, FBXL16, PPFIA2, LSM7, GNG3, SOX9, METRN, CHRM1, NELL2, RAB3C, PRELID3B, GNL3L, JAKMIP1, EPHA4, LCAT, GABRB1, ERICH3, DGKZ, ZNF680, PSD3, NBL1, IMPDH2, HAPLN4, ENC1, AMPH, SNTA1, EEF1A2, RPE65, XK, DRD1, CDH18, GLIPR2, CYP46A1, GLS, CISD1, ARHGAP42, TIGD1, ELAVL2, ANXA11, GUCY1A1, NEUROD2, SYP, NECAP1, IPCEF1, TIMP4, BARD1, RBM11, OLFM1, EGR3, SLC17A6, BTBD8, TSPAN11, TPRKB, GLDC, TRAPPC6B, LPCAT4, DENND4C, DDN, ATPAF1, MMD, GUCY1B1, HS3ST2, FNDC5, SGTB, PPP1R13B, RERG, TTC7B, ANXA3, SLC25A13, GLRB, FOCAD, PCP4L1, PXDC1, ETS2, MAP2K1, LIFR, CSRP2, KCNC1, SLK, NPY, FHL2, SCN2A, KCTD4, DTNA, KCNJ4, C1orf226, FRRS1L, LHX2, PRKD1, SLC32A1, STUM, KDM3A, FRMD6, DOCK9, DHX40, ACSBG1, TMEM178A, RASAL1, AASS, PAICS, MAPRE3, FAM131A, GOT1, TENM2, TRIM13, NEDD4, N4BP2, FGF9, DIAPH2, PDYN, PLPPR4, LRRC8B, COX7A1, OPCML, CAMKV, LSM8, ZNF559, SST, C8orf88, VSTM2L, NOTCH2, SINHCAF, KCTD3, SOX12, SOX11, TCERG1L, RSPO2, HSPH1, BHLHE22, TYRP1, GPR88, RIT2, ZNF529, ANO5, SYNGR1, PPP1R14C, NSG1, TRMT13, PTPRM, PDGFC, PRICKLE2, NDRG4, SNCAIP, HEY1, MDH1, ARID2, ZDHHC23, CYFIP2, MARCKS, SCOC, GHITM, C1orf21, RGS7, MGLL, ARHGAP44, CCDC28A, FXYD1, THEMIS, CTXN3, ZFP36L2, HSD17B6, CALY, PTBP2, TAC3, RCN1, TRHDE, FEZF2, RPS19, LRRC7, SYT1, NEDD4L, TMEM14A, GORAB, SCN1B, MID1, ATP6V0E1, ACOT7, TUBB2A, CLDN10, SPDYE2, CADPS2, ASIC2, IGSF8, POT1, KCTD1, PALM2AKAP2, LRP5, SYN2, CBR4, DCAF6, LAMP5, SLC12A5, ACVR1C, SNX7, TYRO3, ZNF558, CACNG3, LY6H, AIFM3, FAM81A, CALB1, RPRML, EPHB6, DCLK1, PVALB, UBTD2, EML6, PTTG1IP, OR2L13, VSNL1, DDHD2, STX1B, BBLN, BCL6, CALM1, TANC1, GABRA1, NWD2, PCP4, ELAPOR1, TIPE1, BASP1, NEUROD6, BACH1, B4GALT4, STEAP2, TMEM45A, PPL, KLC2, DNAJA4, SLC35F3, EPHX4, ATP2B3, EXOSC8, SYNGR3, GABRG1, HMG20B, NUP35, B3GALT2, ABCA5, GSKIP, MAGEE1, RAPGEFL1, LBR, NFIB, BAZ1A, TMEM268, FBXL15, RGMA, DACT3, VPS13C, CALB2, TP53I3, ANO3, INPP4A, ABR, SCG5, SENP7, SLC35E3, SATB2, SRGAP1, DYNLT1, FRMPD4, TAFA1, PCDH19, NMNAT2, PRKAR2B, SMIM43, KIAA1549L, ETS1, NHSL1, RPL36, KIAA0319, ZNF462, PDE4A, HTR2C, STON1, SYNPR, ID1, HOMER2, SYNJ1, BCHE, SHISAL1, E2F5, ZFYVE21, TCF12, BEX2, RGS7BP, TAC1
Column: 41598_2025_92867_MOESM2_ESM.xlsx-turquoise_module_gene_info-Supplementary_File1_Module_genes_from_WGCNA

Genes (385): CDK5R1, SLC16A4, SCP2, L1CAM, ITGAV, GRIA2, CNN3, FAIM, S1PR3, SC5D, IGDCC4, ZNF488, P2RY1, PDZD4, DOCK7, LRRTM1, IGLON5, DNAJC3, PCSK1N, HOXB2, PTPRN2, FN1, TNC, SLC38A1, CLSTN2, DRP2, ITGA6, IFRD1, FDFT1, GRIA1, S100A10, NRXN2, PLCL2, IGFBP5, ARFGEF3, SOCS2, RUFY3, ASXL3, COL22A1, GPR158, ZNF804A, BEND4, ZBTB18, ACOX2, SERBP1, SALL1, RAB29, KIF1B, CA10, EEF1AKMT3, SHOX2, TAFA5, CCDC9B, ACTL6B, ZNF395, ZNF83, KCNJ8, MACF1, FHOD3, ZBTB42, NOL4, DRAM1, DEAF1, LMCD1, CNTN3, FAM217B, SLITRK1, GPC4, SUSD4, LRRC4C, RNF150, COL6A1, ZC3H12B, ATP10D, ANKRD46, PHACTR4, KCNE4, RERGL, AQP1, USP46, KIF3C, FRMD3, FNBP1L, SERPINE2, TGIF1, CELF5, KCNK3, GNAL, TEAD2, GDAP1L1, TOX2, ATAD1, ZFPM2, HOXC10, RTN1, CADM2, LRIG3, SLC1A6, NEXN, TMEFF2, SNAP25, GREB1, ASRGL1, ZNF700, GPHN, DDX25, DACH2, SUSD5, LRRC4, SPARCL1, SELENON, SATB1, BDH2, PID1, CADPS, VOPP1, LRRTM2, DDR2, TSPOAP1, ATE1, FAM169A, ST3GAL5, ELAVL3, ECPAS, P4HA1, DIP2C, RAB33A, CAMSAP3, CELSR3, FRA10AC1, CACNG2, ITPRID2, LASP1NB, WLS, VAT1L, WASF1, GPR155, PRKD2, SLC25A27, PLCB4, CACNA2D2, FBLL1, SLC16A7, DMRTA2, SLC1A1, FAM111A, MSMO1, CSGALNACT1, PER2, MTTP, IGSF21, IDI1, NXPH1, RAB9B, ANO6, MAGEH1, AGTRAP, ELAVL1, PPM1E, PCDH18, ARK2C, KIF3A, RGMB, LRRTM4, SLC30A7, GPR17, RIPPLY2, TLN1, ADGRA1, B3GAT1, GPRIN1, HMGCR, DNAJC12, NRSN1, SYNE1, BEX1, PIPOX, PLTP, MEOX2, FKBP10, INA, ITPR2, GNL2, DZIP3, STK3, VXN, TIPARP, NDN, NETO1, CASKIN1, GPR137C, ITPRIPL2, INSYN1, SUCLG2, ADAMTS9, ADGRB3, CD9, DUSP26, AJUBA, STMN4, DENND2A, DISP2, NSG2, MAST1, FAM171B, TXNDC16, TMEM178B, SEZ6L2, ELFN2, ZFP36L1, ACSL6, PRXL2A, AFAP1L2, DPP10, PODXL2, SLC4A2, PDZRN4, SNAP91, NUDT11, CTDSP2, LTBP1, CNGA3, PDE10A, SLC22A17, CCNL2, SYBU, MAPK8IP2, EFEMP1, CUL2, TMEM63C, ST6GAL2, TRUB1, GSE1, SYT17, EFHC1, TDRD9, FGF14, CHD3, SLC1A3, MSX1, SPOCK1, MLLT11, RIMS2, PLIN3, GDAP1, SCG3, LDLRAD4, ATCAY, SEC61G, ZRANB1, FGF12, GPM6A, REEP1, HS3ST3B1, TGFB2, KCNIP2, MPPED2, PBX3, LAMA5, CRTAC1, RAB11FIP2, GALNT10, LRP1B, MOV10, GALNT16, PPP1R1A, LRRC17, PHACTR3, DENND5B, LRP8, C1QTNF1, HOMER3, TMEM121, SHC3, NMT2, CHRDL1, HUNK, BRINP2, ELAVL4, ZNF25, CASQ1, VCAM1, BRSK2, XKR4, ASTN1, SEC62, XYLT1, SLC26A2, TCEAL2, KCNQ2, GABBR1, CLN5, KIT, TMEM132C, SLITRK5, NAP1L3, AVIL, CALD1, SEZ6L, SNTB1, AKT3, UNC80, FZD2, NALF1, CD99, LHFPL6, ATP9A, PTPN13, C2orf80, GLI2, SLC8A3, HDGFL3, PAK3, TMEM121B, NECAP2, TMEM145, SLC6A1, RAI14, ARNT2, CRMP1, GLIS3, CA3, CDC42, SORCS3, TMEM35A, SFRP4, LINGO1, CHGB, SEZ6, RHPN2, NTNG2, LCOR, SLC25A23, CCDC102B, KBTBD7, CPNE5, STARD10, BEX4, LRP10, NTN4, CNRIP1, SPTBN2, ELMO1, PKIA, SPATA6, EFNB3, TFPI, TSPAN7, SLC16A14, PAK5, SPHKAP, YPEL4, CBLN1, SCAMP5, PTPRT, GAD1, IQGAP2, AKAP6, CYTL1, ITGB4, UNC79, KBTBD6, CKB, RNF112, SH3GL2, RND1, HDAC1, YAP1, RTN3, PLPPR5, UBE2E2, GRAMD1B, HOXC6, CDH10, GABBR2, ARHGAP32, ATP6V1G2, FZD7, TMEM170B, ZNF662, SLITRK2, GPCPD1, SHISA9, ALDH5A1, ZNF503
Column: 41598_2025_92867_MOESM2_ESM.xlsx-brown_module_gene_info-Supplementary_File1_Module_genes_from_WGCNA

Genes (218): APOD, TP53INP2, TMEM63A, TLE4, NINJ2, PDIA2, KAZN, PAQR8, PLCL1, PXK, CNTN2, KCNH8, TSPAN15, ST18, PRIMA1, RAB40B, VWA1, TPPP3, MAL, PLXNB3, KLHL32, ADIRF, TSPAN8, GALNT6, CHADL, PKP4, SHTN1, RTKN, SNX30, SYNDIG1, ZNF536, FOLH1, CA14, MBP, PIK3C2B, MAP7, COL4A5, GAL3ST1, FGFR2, IL1RAPL1, LPAR1, ARRDC2, RNASE1, MAP6D1, SEMA4D, DHCR24, SLC45A3, VRK2, PTPRK, KCNMB4, CLMN, FAM107B, ELAPOR2, PRR18, MYRF, GLDN, HHATL, KCNJ2, CLCA4, TTLL7, NACC2, JAKMIP3, CYB5R2, QDPR, PLAAT3, MYOT, ARHGEF37, HBS1L, DMRT2, ELOVL7, TF, GCA, CLDND1, ANLN, CAPN3, LGI3, TMEM125, CPPED1, RAB11FIP4, GJB1, SPOCK3, CARNS1, TPPP, SNORC, TMTC4, BCAS1, FGF1, FAAH, COL9A2, CPEB2, PLEKHB1, FAM241A, ENPP6, SELENOP, SLC31A2, GNAI1, ADAP1, ARHGAP23, GRM3, KIF16B, ENPP5, OPALIN, SECISBP2L, SLC22A15, JAM3, SVIP, TMEM235, TMTC2, MAP4K4, FNBP1, NT5DC1, AMD1, PLPP2, ALAD, SHISA2, STK39, NFASC, PLP1, GPR37, DEPTOR, IFT80, TRIM2, MOG, GPR62, FA2H, GREM1, CNP, MID1IP1, SORCS2, DUSP7, MTURN, PAQR6, IP6K3, ROGDI, HCN2, MAN2A1, PLEKHH1, APLP1, DLG1, ENPP2, PPP1R14A, CD22, RHOU, CD55, CYP2J2, CERCAM, LDB3, TULP4, CMTM5, ZDHHC9, CSRP1, ENPP4, SEC14L5, ZEB2, MTUS1, LMTK1, EDIL3, CPEB1, ALDH8A1, TTYH2, ADIPOR2, PAIP2B, TMEM151A, NDRG1, LHPP, KLK6, LIPA, PPP1R3E, ATP10B, BOK, PTGDS, C10orf90, HAPLN2, COBL, HSPA2, ERMN, ASPA, NACAD, AMPD3, FHL1, TRIM59, NPC1, ALDH1A1, NXPE3, PPP1R16B, UGT8, TCFL5, PTK2, SLCO1A2, PTPRD, MEGF9, SLCO3A1, TMEM98, PLLP, EFHD1, LARP6, FRMD4B, RASGEF1C, SOX10, ST6GALNAC3, MAG, SLC5A11, RASGRP3, OTUD7A, EVI2A, GPIHBP1, MOBP, LIMCH1, ATG4C, CDK18, RBP7, TUBB4A, CPOX, BIN1, SLAIN1, PRRG1, CDKN1C, CNDP1
Column: 41598_2025_92867_MOESM2_ESM.xlsx-red_module_gene_info-Supplementary_File1_Module_genes_from_WGCNA

Genes (49): PARP14, BTN3A2, TRIM6, NLRC5, IFI44L, PARP9, GBP1, IFI27, PLSCR1, PSMB9, SAMD9L, XAF1, TAP1, GBP3, OAS2, STAT1, MX2, MX1, OAS3, RREB1, BTN3A3, EPSTI1, OAS1, CXCL10, TRIM22, RIGI, IFI6, PSMB8, DDX60, RTP4, TRIM5, LGALS3BP, ISG15, IFIT1, RSAD2, IFI44, CXCL11, PARP12, USP18, IFIT3, CMPK2, DTX3L, NMI, IRF7, HERC5, IRF1, BST2, IFI35, SAMD9
Column: 41598_2025_92867_MOESM2_ESM.xlsx-greenyellow_module_gene_info-Supplementary_File1_Module_genes_from_WGCNA

Genes (576): RUBCNL, MEGF11, KIZ, FAM133A, CD151, SHD, SETD9, STC1, ERRFI1, SLC25A43, RNASE4, EDN3, MBD2, CRYZ, FGFRL1, ADGRF5, WIPI1, RBMS1, SPOCD1, SLC2A10, TFRC, MYD88, COL6A2, KIF21B, LAMB1, ITGA3, DCTD, OLFML1, F3, POGLUT3, PANK1, SPATS2L, IL13RA2, OXTR, EYA1, CTSK, CYBRD1, DDB2, SCN3A, MYOF, SNX9, WARS1, TNFRSF12A, HS2ST1, RGS16, NR2E1, CLGN, TCEA3, S100A6, NKAIN3, PLAU, TRAM1, PLAT, CMYA5, ADAMTS1, CD58, NCAM2, LMNA, ZCCHC18, ANPEP, GBE1, KLF10, ACTG2, COL8A1, NOL3, C22orf39, PAM, HIPK2, DNAJB1, MYO1B, CHI3L2, RIDA, TOM1L1, RBP1, PDE8B, CXXC4, GSTK1, GBP2, CD109, TOX3, H2BC12L, MYH9, NIBAN1, C1S, FXYD6, HBEGF, GLMP, COL1A2, TMEM108, FRZB, UGCG, ATP13A3, CXCL8, GRB10, VASN, SLC38A11, DSCAM, SNAI2, CSMD3, TOX, PIRT, NKAIN4, S100A13, MMP9, CFI, MGP, ACTN1, ECSCR, KLF6, GCLM, GNG5, TAGLN2, SP100, EPHB1, SPRY2, FAM221A, SGMS2, CD93, SALL2, PIK3R1, CHRNA9, TUBB6, ANGPTL4, HEXB, CHST6, TRIP4, BACE2, GLIPR1, NOG, TNFRSF1A, LOX, FABP5, TNFRSF11B, S100A16, PDLIM4, HK2, SERPINH1, FLNA, MTSS2, FCGBP, BCL7A, ABCC3, CAVIN1, PLP2, JUN, CA12, COL1A1, TXN, FSTL1, LXN, LHFPL4, BIRC3, KLHL4, HSPB1, SERPING1, MN1, PDGFRL, CDC42EP5, WWTR1, ANXA1, PPP1R15A, MREG, VIM, RER1, IGFBP6, CLASP2, CA2, P2RX7, TPM2, PCDH15, CPD, ITGA7, ECHDC2, BICC1, PSENEN, EVA1C, LUZP2, RIPOR3, EOGT, KIF13A, TRIP6, GXYLT2, H2BC5, FAM181A, FAM167A, SBK1, ADORA2B, LAP3, SLC2A3, PLOD2, FKBP5, PLEKHG1, NQO1, TMEM185B, LGALS8, MCUB, CHST7, SHROOM3, ANKRD36, HSPG2, COL15A1, ENPEP, FLNC, CASP6, PPIC, IFIT5, CITED2, CRIP1, SLC20A1, COL12A1, TWIST1, FAM222A, AMOTL2, ALCAM, INAFM1, RFTN2, PPCS, SLC27A3, SPON1, PDGFD, RAP2B, CASP7, AMIGO2, TREM1, EMILIN1, TIMP1, IGFBP4, DNAJC15, PRLHR, COL4A2, DCN, YBX3, FMOD, SERTAD2, RARRES1, DPF3, SPPL2A, NFE2L3, CHST2, SLC38A6, FOXC1, OLFML2A, FRAT1, ADAM12, NET1, FGFBP3, TSTD1, TMEM243, HES5, EFNB2, GPI, APOBEC3G, BCAT1, ASIC4, PI3, MFAP2, MXRA8, ARMCX4, KLRC3, FMN2, RCAN1, KHNYN, MYL9, DCBLD2, MXRA7, SERPINA3, ARSJ, SWAP70, ZFP36, ACAP3, EFEMP2, LDHA, VEGFA, CD248, SEL1L3, FAS, SUSD2, H2AC25, MGARP, UAP1, TGFBI, MYADM, FPGT, STEAP3, FLRT1, TCIM, RFLNB, ISLR, PDLIM1, TMEM165, CAV2, C7, ABRACL, ANXA5, SLPI, GALNT7, RRAS, LIF, LGALS1, MXRA5, HEBP2, IFITM3, MARCKSL1, FREM3, TMEM204, MYZAP, LMF1, CCN1, C1GALT1, SOCS3, RARRES2, ESM1, IKBIP, PTX3, GREB1L, HILPDA, BHLHE40, LBH, COL4A1, EMCN, COL5A1, CA9, EMP2, SMOC1, CYSTM1, PDLIM3, ADGRL3, SLC16A9, CD36, EPCIP, HRH1, LRP4, ANGPT2, NPEPL1, ZNF436, VWF, PCOLCE, PRDX6, CCN4, COL18A1, SPAG4, GADD45A, HPSE2, GAREM2, PPP1R9A, PRDX1, PINLYP, STOX1, IGFBP2, FZD1, MAPT, GNG11, TRIM56, IFITM2, KCNN3, MCAM, SRPX2, H1-2, IFT25, MT2A, PDGFA, CXCL6, GJB2, ADGRL4, PYGL, FAM20C, CHI3L1, VAV3, FUCA2, FERMT1, ASIC1, TTYH1, DLL3, TSHZ1, PDPN, BGN, ASF1A, CBR1, OSBPL3, NEK6, RNF135, NOX4, CD63, DHRS9, KDR, MMP1, CDH5, ATP1A1, ASPN, LRCH2, OPLAH, TRIB1, SAT1, GYS1, FAM110B, FKBP9, HIP1R, PHGDH, EMP1, CPQ, KCTD9, DIRAS3, PCDHA9, FOXF2, TDO2, ARAP3, PCSK5, C6orf141, PODXL, TNFAIP3, CD44, ARL4C, DEPP1, APLN, GUSB, SDC2, LAMA2, LRRN4CL, TNFAIP6, TMEM71, AEBP1, PLIN2, QPRT, GEM, C1R, ACOT9, PDGFRB, CAMK2D, GPRC5A, LAMC1, FOS, MOXD1, SVIL, TGM2, BCR, USP54, CCN2, SLC24A3, ADSS1, OCIAD2, COL6A3, MAN1C1, SMOC2, SERPINE1, CAV1, COL5A2, OLIG1, MVP, DLC1, PRPS2, FBN1, GPX8, SMS, FAP, SOX8, BTBD19, TM4SF1, NFKBIZ, MSN, OLIG2, PSRC1, SMIM3, CAPG, CTTNBP2, TMSB10, TXLNB, HMCN1, HP, C11orf71, DLL1, UPP1, DUSP5, AMER2, COXFA4L2, PLA2G2A, FBLN5, MYO16, EYA2, EMP3, CAVIN3, NUDT19, PLXDC1, LMO2, ZNF226, MAP3K7CL, IFT57, ZCCHC24, METRNL, PLA2G4A, KIAA0040, FZD6, ACTA2, HSPA6, JUNB, MICAL3, NPNT, CNIH3, G0S2, TENT5A, CDKN1A, SYNPO, PLVAP, LOXL1, COL3A1, CCL20, MMP7, LUM, C1RL, IER2, LAMB2, TET1, SOD2, CFAP44, COXFA4L3, DUSP1, GADD45B, VMP1, CSDC2, NAMPT, MFAP4, VIPR2, KDELR3, RHBDL3, POLR1D, CLEC5A, STEAP1, ZNF217, VAMP5, C1orf54, EFNA1, PCOLCE2, AHR, SEC24D, DTX4, PLA2G5, KISS1R, PLS3, ISG20, KCND2, TAGLN, NID2, PLEKHA4, DSCAML1, TMT1B, REXO2, NTAN1, DGKI, CLIC1, KLHL23, ACSS3, ICAM3, ASL, CEMIP2, GALNT13, RPRM, P3H2, PLOD1, ITGA5, PABPC5, DCX, IQGAP1, FBXO17, ADM, GSAP, RTCA, SLC43A3, FAM114A1, PTGR1, H2BC12, SDC1, NMRAL1, PKD2, CTHRC1, KRT18, ATAT1, ALPK2
Column: 41598_2025_92867_MOESM2_ESM.xlsx-blue_module_gene_info-Supplementary_File1_Module_genes_from_WGCNA

Paper: PMC11950307 (part 1 of 2)
